Paper: PMC4440459
Gene lists read by software from the paper's tables and supplementary files (Rummagene). Names were converted to human gene symbols, whatever the organism studied; row order is not kept.

Column: 12885_2015_1408_MOESM5_ESM.xls-Sheet1-Unnamed_4
Genes (32): VCP FOCAD DAP TACC2 ARFGAP3 SF3A2 AKAP9 HACD2 ALDH18A1 HNRNPA0 EEF1A2 CLCC1 ESD SMC2 DPM1 AKR1C3 CNN2 S100P TPM1 SLK TMPO TAX1BP1 FLNB SMC4 SCAMP1 RAB5A ATOX1 DDX21 DPP4 MCM3 STAT1 UGT1A9
